Gene lists read by software from the paper's tables and supplementary files (Rummagene). Names were converted to human gene symbols, whatever the organism studied; row order is not kept.

Genes (21): GJA1 GJA10 GJA3 GJA4 GJA5 GJA8 GJA9 GJB1 GJB2 GJB3 GJB4 GJB5 GJB6 GJB7 GJC1 GJC2 GJC3 GJD2 GJD3 GJD4 GJE1
Column: v1.xml-Table_1-Unnamed_0

Paper: PMC4108917
